Paper: PMC4244535
Gene lists read by software from the paper's tables and supplementary files (Rummagene). Names were converted to human gene symbols, whatever the organism studied; row order is not kept.

Column: 13277_2014_Article_2393.nxml--Degree
Caption: degree equal or greater than three in the PPI network are shown in Table **2**  The genes that degree equal or greater than three in PPI networkVHLEPAS1TCEB2EGLN2HIF1ATCEB1HDAC2
Genes (7): ELOC, EGLN2, HIF1A, ELOB, HDAC2, EPAS1, VHL
